Paper: PMC10582755
Gene lists read by software from the paper's tables and supplementary files (Rummagene). Names were converted to human gene symbols, whatever the organism studied; row order is not kept.

Column: Table_1.docx-0-Group; Table_1.docx-0-Group_1; Table_1.docx-0-Group_2; Table_1.docx-0-Group_3
Caption: most (126 genotypes) being InterGrain advanced breeding lines, were used in this study ( **Supplementary Table 1**)  Click here for additional data file
Genes (5): BAG6, C6orf47, CLIC1, GPANK1, PRB3
